Paper: PMC7053510
Source: Rummagene, which extracts columns of genes from supplementary tables. Genes are given as human symbols even where the study used another organism, and not in the table's order.

Column: aab-63-9.nxml--Gene; aab-63-9.nxml--Marker
Caption: Genotype and allele frequency of each marker in the Japanese Black cattle population (n=515)SCDFASNPLAG1NCAPGDGAT1EDG1
Genes (5): DGAT1 FASN NCAPG PLAG1 SCD
